Paper: PMC6237929
Source: Rummagene, which extracts columns of genes from supplementary tables. Genes are given as human symbols even where the study used another organism, and not in the table's order.

Column: fimmu-09-02456.nxml--Effector_molecules
Caption: directly via various effector molecules or indirectly through interactions with other immune cells (Table **1**)  Neutrophils in autoimmune diseasesROSMPOIFN-áNETsPADI 4TNFB-lymphocyte stimulatorMMPsRANKLNEProteinase 3CRAMPMMP-9IL-22
Genes (8): CAMP ROS1 MPO ELANE MMP9 TNF TNFSF11 IL22
